Source: Rummagene, which extracts columns of genes from supplementary tables. Genes are given as human symbols even where the study used another organism, and not in the table's order.

Genes (1240): SPI1, REXO2, CTSK, CDC42EP1, CD52, NBL1, NR2F1, TTC7A, THRA, FCER1G, NFIC, KLHDC8B, SIPA1, FCGRT, CAPG, SHANK3, CD276, LAMC1, PALLD, SPTAN1, NFKBIE, CYYR1, TLN1, HEG1, PPP1R18, PLAAT3, ICAM1, EMP3, SLC39A14, VSIR, OPTN, AFAP1L2, AMOTL2, TSPAN4, ARL2, RIN3, FPR3, ACTA2, DNAJB9, CTSL, PIK3CD, SMIM3, COL15A1, MGLL, PTMS, RASA3, WIPF1, HSPA12B, TMEM88, CYB5R3, CIMAP1B, TXNDC15, G0S2, CCDC71L, FBLN2, RGS16, LAMC3, CDR2L, SH3BGR, CORO1C, THBS2, CD3D, FAM114A1, TMEM187, GABARAPL1, EVI2B, RAPGEF1, CFD, MAP4K4, NEURL1B, ZBED1, NFATC4, IL32, MXRA8, CCL13, ANPEP, ANXA6, NAAA, CRTAP, CYGB, ARHGAP4, JAG1, TMSB4X, IFI35, ACVRL1, HSPB8, ISLR, TIPE2, NPR2, ANXA1, SH3PXD2A, LHFPL6, ACAT1, COLGALT1, VMO1, FIBIN, PTGS1, SNX29, GYPC, DES, GBP1, SRPX, CREB3L1, CFI, NOS3, ADA2, CD200, PODNL1, SLCO2A1, GPX3, ORAI1, CDH11, COPRS, MAPRE2, SGPP1, EGR2, CD2, THEMIS2, PPP2R3C, JUN, SFXN3, COL3A1, FPR1, TMEM109, RFTN1, CD4, NPC2, FBXO31, COL8A1, MAFB, CD79A, SNAI1, NEXN, ARHGEF3, SIL1, FSTL3, CSRNP1, MAPK11, RIN2, ADAM12, KLF10, PDLIM7, SACK1D, ITM2A, NACC2, RGS2, RAB20, DRAM1, TNFAIP6, SGCE, ETS1, SRGN, FCGR3A, SPARCL1, RHOC, TCEAL3, MEDAG, DENND2B, SERPINF1, SPON2, CD53, OLFML2B, SULF2, CD82, KIAA0040, CYRIA, CRELD2, CDC42EP3, ANXA5, SLC16A2, MAP7D1, FKBP14, TGFBR1, S1PR4, HLA-DQB1, COL5A3, MYCT1, HTRA3, THBS3, SOX18, MFGE8, MSRB3, MYO1E, SYNM, SLC39A2, F13A1, PAPSS2, MT1X, PLA2G2A, C1QTNF3, CLU, WIPI1, ANGPTL2, SLC43A3, RASSF3, ARSB, CRIP2, WAS, GJA4, RTL8C, SYDE1, PSMB9, CD81, GADD45G, RGCC, CCL19, NES, CAVIN2, C5AR1, ATOX1, CD99, MAF, LGALS3, FKBP10, SPON1, PSAP, COL6A3, IFITM3, SUSD3, FZD7, PPP1R3B, NXN, ST3GAL2, FMOD, FHL3, MS4A6A, TSPAN18, COL12A1, SMTN, RCAN1, CD151, COL4A2, ADA, ARFRP1, LRRC32, FTL, ITGB1, EMILIN1, APOLD1, PHC2, ARHGAP30, CCND2, MAGED1, ARPC1B, ESAM, PROSER2, BGN, RAB3IL1, HSD17B6, LTBP2, RASSF10, AHNAK, CLDN5, RBP5, HLA-DMB, RAMP1, RHOG, PAM, LUM, RNF122, SELPLG, TGFB3, DERL3, ENTPD1, MCRIP1, CD37, SPHK1, GUCY1B1, RBPMS2, LAMB1, CYBB, SIRPA, VASH1, CNPY4, LAMC2, COL8A2, FERMT3, CCL11, HLA-DRA, PALD1, TM4SF1, EHD1, CORO1A, MFNG, RSU1, ARRB2, HOPX, DAPK3, JDP2, HRH1, C1QC, TMC8, HEPH, TPM4, EDN1, CD44, DOK3, RASAL3, SERPINE1, SERPINH1, CTNNAL1, FSTL1, LATS2, PHF19, FUOM, PHLDB1, NEBL, CERK, GGT5, PRAG1, IL7R, SLAMF8, A4GALT, DIPK1A, ATP6V1B2, BAIAP2, AP1S2, ERC1, ABI3, VWF, PIM2, CCL18, OSCAR, CD48, MSRB2, FKBP5, BHLHE40, JAZF1, AMOTL1, GPR4, SPSB1, LMCD1, SH2D3C, SMIM10, SH3KBP1, GIMAP4, FAM43A, WARS1, NLGN2, TAMALIN, RRAS, RENBP, MXRA5, STAT5A, LAMB2, SLC6A9, TUBA1A, SERPING1, CPNE2, ISG20, CD7, SLC66A3, UBTD1, CRYAB, COMP, SH3D19, MRTFA, IMPDH1, MMD, EGR1, PKIG, PLEKHO2, DNAJB4, SELENOM, ATL3, PDLIM3, LSP1, ATP2B4, KISS1, POGLUT2, OTUD1, TGM2, TPP1, PPP2R5B, SOD3, NCS1, CALU, TIE1, CDC25B, AOC3, ZYX, FKBP9, MCUB, SLC1A4, NRP1, AOPEP, TPM2, PRSS23, DUSP5, IRAG1, EGFL6, LTBP1, ITGAX, CTSZ, KLHL5, B4GAT1, SULF1, PGM1, S1PR1, AIF1, KCTD10, MYADM, TGFBR2, ADAP2, RAMP3, CHURC1, BMP1, SFRP4, GEM, LYN, COL6A1, ITGB5, CCM2, ALOX5AP, STX5, C3, RAC2, IL10RA, TMEM176B, NIBAN1, HCLS1, IL34, HLA-DPB1, ELN, CSRP1, PLXDC2, JAM3, C1R, CCDC80, NINJ1, BACE1, CEBPD, CXCL14, FGL2, MMP2, GALK1, COL10A1, CLIC3, GALNT10, FNBP1, NUPR1, CILP2, MOXD1, ADGRL4, CXCL16, NID1, ACAA2, SLC25A20, MYL6, ATP6V0D1, RNF130, ECE1, GPX7, ACKR3, FHL1, RCAN2, CCDC85B, CALHM2, MAP1LC3A, SH2B3, CRY2, KANK2, RGS1, HERPUD1, MYLK, GLIS2, ARHGAP25, MARVELD1, FGFR1, CEBPB, ATP8B2, DUSP14, TPSAB1, EPHX1, NCF2, SIDT2, SCARA3, CSGALNACT2, CBX7, MOB2, PDGFRL, MEST, CD300A, CXXC5, PMP22, KIRREL1, DBN1, NUAK1, KCNJ8, RAB31, SASH3, ZNF703, COL16A1, EGFL7, HABP4, GASK1B, GPR68, CLTB, SEC23A, F3, HTRA1, ACTG2, C2, HLA-A, EDIL3, PTGIS, FCGR2A, GIMAP8, ZBTB47, LGMN, PTP4A3, BIN1, ARHGAP31, IFI27L2, TUBB6, RAB32, NR4A1, WWTR1, ALDH1B1, S100A10, EMP1, CD83, AFAP1L1, RND3, C1orf216, HSPB6, CD248, P3H3, CAVIN1, MYORG, LAPTM5, CCL21, MAN1A1, HSD3B7, ALDH2, DDR2, CD74, LIMS2, TUBB2A, MSN, IL13RA1, OAT, MRGPRF, MMP14, DCHS1, BLVRA, ARHGAP45, SUSD2, PKN1, RGL1, RFLNB, MSC, FST, VSIG4, SEMA7A, MCAM, OSMR, FBXO32, MYH10, MPEG1, PDPN, SMCO4, FAM167B, ARID5B, ACTB, POSTN, DAB2, SPRY1, EPB41L2, OLFML2A, CRISPLD2, PDGFRB, RASSF1, IFTAP, OLR1, METRN, ZCCHC24, DENND5A, THBS1, TMEM268, F2R, FBXL15, AFAP1, PLAC9, HCFC1R1, CST6, IL15RA, RBP7, DUSP1, BCL6B, TACC1, SHISA4, SDF2L1, CSF1, FKBP11, TNFSF12, WNT2, HCST, VCAM1, SFRP2, PDGFA, DPYSL3, THAP8, SVIL, CCN2, CCN1, UNC13D, MAGEH1, PRCP, SLC12A4, EVI2A, PLK2, OSR2, PPP1R12B, IFIT2, PRICKLE2, COL6A2, AXL, COXFA4L3, GBP4, STK40, CLEC14A, MEIS3, VWA1, KCTD12, TNFAIP3, RASL12, CPVL, LCP1, MACF1, CDH5, PLEKHO1, LDB2, SEMA3G, ECSCR, CPA3, MXRA7, MICAL2, NFIA, SMPD1, CYBRD1, TCN2, METRNL, FOXP3, PLA2G15, PILRA, C1QTNF6, PODXL, KDELR3, VCAN, FBXW5, NEK6, UBE2F, PTGFRN, NRGN, SLC2A3, IL3RA, LAMA4, NFIX, ITGA1, GAS7, CUEDC1, NFIL3, KIF26B, IER3, IGFBP5, PPM1F, GMPPA, CH25H, CLEC3B, MICAL1, JAK3, LTBP3, FADS3, CTSF, SNAI2, PVR, RDX, RIPOR1, ACVR1, CCDC88B, PLOD1, STC1, IL18BP, MROH6, IFFO2, APLNR, LRCH1, CAPN2, PER1, FAM20C, BCL2A1, LY96, LST1, HCK, PDLIM5, NR1D1, VIM, RNF19B, OPN1SW, MFSD12, POLR3GL, HLA-F, PPIC, CNN3, ZFTA, RAB27A, SDC3, PLTP, FHOD1, HEYL, CALHM6, ADARB1, PTGS2, PROS1, UACA, TMEM176A, PPFIBP1, CSF1R, DYSF, MRC2, TMEM140, PDGFRA, WWC3, FBLN5, SLC39A13, ILK, GIMAP6, RHOD, IL6, FOXS1, FILIP1L, RARRES2, PTK7, DPT, SLC66A2, P2RY6, STOM, ZEB1, GLIPR1, AQP1, KRT23, VOPP1, CCND3, MAP3K20, SERPINB9, CPXM2, RELB, COL1A2, TMEM204, NAGLU, RARA, FZD1, PLS3, GJA5, TSC22D3, FOXF1, SH3PXD2B, PLAT, MYH11, FMNL3, RGS3, CD93, TMEM158, CYP27A1, CD163, CXCL13, FBN1, PLAUR, TGFBI, PDIA5, S100B, CERCAM, TYMP, FAP, GPSM3, OAF, STK38L, TNFRSF12A, IL1R1, KCNK6, PREX1, HLA-DMA, LIPA, FHL2, VAMP5, A2M, LRP1, SLX9, TFEB, CEMIP, LTB, RUSC2, VAMP2, FOXN3, EFEMP1, LOX, STK17B, CREM, DACT1, PXDN, TSC22D1, PYCR1, MPZL1, CLIC2, TMEM119, SOCS3, FN1, NCOR2, FMNL1, BASP1, CTSO, PECAM1, ITGB2, TNS1, SORBS1, VCL, IL2RG, AGTRAP, LY86, COL5A2, CHPF, B2M, BCAS4, TRIM47, RNF166, HLA-DPA1, CAV2, HLA-B, GIMAP7, THY1, PTGDS, APBB2, BRI3, DUSP3, ENDOD1, STK10, FLNC, SPARC, SMOC2, TOM1, NDN, CPQ, FBLN1, TBC1D2, EDNRA, COTL1, AKAP13, ARHGEF25, MSANTD3, C11orf68, MMP11, SOCS1, ENC1, FCMR, KLF9, NREP, DEFB1, TNC, EMCN, SDC2, PRELP, NAB2, SERPINA1, IGFL1, CHST11, OSBPL10, PLK3, CCDC3, RAB23, SLC46A3, APOD, GNA12, ROBO4, CCL2, PGM2L1, TRIM17, TYROBP, GNAI2, TPPP3, CNN2, TNFRSF1B, ARL4C, C11orf24, TMSB10, CITED4, NUCB2, SMAP2, OLFML3, IL27RA, MMP19, CTIF, ACTN1, C1QTNF1, GLG1, SLC12A8, IFITM2, ARID5A, MMP9, CLEC11A, AVEN, ACP5, ECM1, NRSN2, HLA-DRB5, SMAD7, IGFBP7, PACS1, FXYD5, LITAF, SORBS3, SEC24D, RAMP2, FAS, DLC1, TPST1, CMTM3, TPM1, SDS, SPP1, PRRX2, ST6GALNAC4, SAMHD1, EVA1B, S100A9, MGP, KCTD17, IFITM1, GALNT18, MFAP4, SYT11, PBX3, ACP2, ADPRH, ZMAT3, ANTXR1, SAP30, PTGES, CALD1, DKK3, CHSY1, ANTXR2, P3H4, GRK5, ITGA7, NHERF2, VKORC1, CD86, COL4A1, SLC25A25, P3H1, LAT2, MAP1B, DNAJC1, RABAC1, FRZB, MS4A7, STING1, SOD2, FKBP7, CD59, NUMBL, MYL9, BMP4, PEA15, ACKR1, IER5, LBH, ABL1, DOK2, HLA-DQA1, PLPPR2, SH3BGRL, TSPAN2, ADAM19, APOE, VASN, NOTCH2, PPM1M, IKBIP, ANXA2, CD27, IGFBP4, PHLDA1, ARL4D, EEIG1, MT1E, RRBP1, ITPKB, AEBP1, PAMR1, SECTM1, GMFG, VEGFC, TGFB1, STMN3, MYH9, IGFBP6, INHBA, PPP1R14A, INAFM1, GAS1, CHN1, PRNP, ARL3, ELK3, PLXND1, TSPAN9, SRPX2, MLXIP, GPNMB, TEAD4, ASMTL, CTSB, YIF1B, GRAMD1A, CXCR4, OSBPL5, CAVIN3, PARVA, BOK, COL5A1, FZD2, CCL5, SNTA1, CDC42EP2, HLA-E, GSN, CCN4, UROS, C1orf162, EVL, RRAGC, LTBP4, UAP1L1, LMOD1, GREM1, MYO1F, HMOX1, NNMT, SRF, ITGAV, HEXB, SPOCK2, CHI3L1, CLIP2, ITPRIP, TWIST1, HLA-DRB1, COPS8, LAMA2, LIX1L, PLIN3, PCOLCE, ARHGAP1, CSPG4, CNN1, SGCB, TNFRSF4, LPP, RHOJ, CALCRL, TGFB1I1, CXCL12, TRAM2, SLCO2B1, RGS10, APOC1, IFI6, MFAP2, TIMP2, ARHGEF17, OSTM1, CTSA, GAS6, CD14, MTHFD2, FYN, GPR183, DMPK, PLPP3, MEF2D, TRPV2, ANKH, COL14A1, PRXL2C, KCNG1, ADAMTS1, RGS5, MVD, IL6ST, MT2A, SPECC1, PIEZO1, C1QA, KLF2, LPXN, TIMP1, RCN3, PODN, GOLM1, IFIT3, TBC1D1, DSTN, PDGFC, SLC6A6, STAB1, KIFC3, TMEM208, MS4A4A, SPOCK1, RASSF4, CREB3L2, DIPK2B, COL1A1, CD99L2, C1orf54, SLC16A3, JCHAIN, DPYSL2, SYNPO, SPECC1L, CCDC69, LIF, HSPG2, ENAH, LGALS1, ADGRF5, SCARF2, GLT8D2, MPP1, C1QB, PLAAT4, FLNA, FERMT2, LIMK1, BCAR1, ADAMTS4, CTSC, SUSD6, SEMA6B, NCF4, PLAU, RILPL2, CYTH3, NID2, TREM2, CAV1, PDK4, S100A16, GPX8, TNS2, DEPP1, TPST2, ADGRA2, LYL1, LAP3, PRRX1, PXDC1, PCDH12, IGLL5, CLIC4, CNTNAP1, ITGA11, PDGFB, WBP1L, CD34, HYAL2, TNS3, CD3E, PRDX4, ACOT9, EHD2, ASAP1, ASPN, TPSB2, POGLUT3, CCDC102A, C3AR1, LOXL2, RNASE6, CCDC107, FUNDC2, NRP2, COX7A1, TCF7L1, GADD45B, PNMA1, JCAD, ENG, PRAF2, LYZ, SLC15A3, RNASE1, TENT5C, DUSP9, S1PR2, CPXM1, LIMD2, SSPN, COPZ2, PLVAP, GAL3ST4, VEGFB, ST6GALNAC6, ADAMTS2, MZB1, PIP4K2A, COL18A1, CYB561A3, MMP7, EMILIN2, LOXL1, PMEPA1, CSF2RB, PPP3CC, CTHRC1, MAP4, KIAA0930, EFEMP2, MRAS, CLIP3, MAP3K3, C1S, SLC40A1, ITGA5, DEGS1, SHB, FOLR2, GNG11, DCN, CISD1, CFL2, PLEKHA4, C11orf96, DDAH2, HAPLN3, GLIPR2, FCHSD2, CST7
Column: mmc6.xlsx-DEGs-Table_S6-1_Consensus_genes_of_differentially_expressed_genes_by_TAGLN_in_TCGA-BLCA_and_GSE13507-BLCA_cohorts
Caption: respectively. The differentially expressed genes (DEGs) in the two cohorts were determined (Fig. 2a, **Supplementary Table S6**)  Supplementary Table S6Consensus genes of differentially expressed genes by TAGLN in TCGA-BLCA and GSE13507-BLCA cohorts and enrichment analyses

Genes (1731): SLC17A9, SPSB1, LAMA4, ACTN4, RBM24, MYO1G, SLC6A16, AKAP13, CCL4, DUSP3, COPZ2, APCDD1L, RSPO3, CD200, OLFM1, GSTM5, FOLR2, COL6A1, SLC43A1, PRRT2, C1QTNF7, SLCO2B1, TMOD3, MAMLD1, PCDH18, NFIC, IL7R, LDB3, PLEKHO2, FOSL1, TCL1A, ATG10, FBXL7, RAMP3, TMOD1, TMEM158, TGM4, SLC2A5, CPXM1, SLC8A1, NOP56, ADCY5, LAMC1, PALLD, TGFB3, LDB2, KAZN, TLN1, CX3CL1, EHD2, GJA4, TMEM88, CD79A, HPGDS, LAIR2, PCOLCE, FCRLA, PRDM1, ADAMTS2, FAM180A, ELOVL4, PIK3CD, ADH1B, WFDC3, MYBPC3, EML3, CAV2, PLK2, CXCL12, EGFL7, MAP3K6, CCDC9, IGFLR1, CERK, GPX8, PLCL2, FBLN5, SERPING1, FOXF1, SEMA3A, GFRA2, CHD8, SPTBN1, P2RY14, ACTB, GPR183, RORB, BARD1, AEBP1, KCTD12, SLAMF1, TIMP2, AARD, DENND1C, S1PR1, CCL2, JUND, CMKLR1, BLVRB, SLC2A3, ZNF521, CLIP2, ITGA9, EFEMP1, PPP3CB, ENTPD1, COL18A1, CLMP, EIF5A2, ROR2, CPVL, EMILIN1, ITGAL, APBB1, TCEAL7, TPSB2, MAP7D1, RGS11, ADAM9, PPP3CC, CD19, TANGO2, VKORC1, S100A10, SERPINA1, TRAPPC2L, UROS, PPP1R12B, RNF150, NTNG2, CCDC184, PCBP3, PDZRN3, GUCY1A1, ENOX1, CAV1, DENND2B, DIP2C, SAMD11, C5orf46, NOTCH4, FRZB, DYNC1I1, ALDH1A1, JUN, COL4A2, GALK1, WFDC10B, HIC1, A2M, PLVAP, TRMT61A, LYVE1, TMEM130, NUAK1, OSMR, RUNX1T1, ACKR1, FAM89B, GNAO1, IGF1, CNN1, BCAR1, SOD3, CXXC5, COBL, PRRX2, MYO1F, PHLDA2, EYA4, PRR16, SLC7A6, HSD17B7, NRXN2, HBG2, DUSP5, TIAM2, ZNF34, SLC43A3, VSIG4, SYDE1, MFNG, WWC3, AGT, TNS2, FCN1, ZDHHC1, CSDC2, UCN2, LOXL3, WTIP, PDZRN4, DIPK1B, CD28, RNASE1, CC2D2B, ARID3A, BMP4, SPNS1, SGCA, STC1, KAZALD1, ITGA5, RGS1, ENO2, IFI30, JCHAIN, FILIP1, SIDT2, RRAGC, CDK6, FHL1, EBF2, GARIN4, CCDC3, TNFRSF19, GLT8D2, APLNR, MEDAG, PTGIS, P2RX1, PDE1B, PRRX1, NFATC4, AHNAK2, FAM43A, COX7A1, SPHK1, MYL6, GPR174, PPFIBP1, CA7, PRSS35, NOX4, FAM20A, MCOLN1, RGS4, PREB, PTGS1, SNCAIP, CSMD2, MAST2, MFRP, VIM, FCRL5, RAB4B, ST3GAL3, CPXM2, LRRFIP1, TUBB6, FBXO31, FKBP10, CYRIA, LOXL4, SLCO2A1, VSTM4, CABCOCO1, PAPPA, PSMC1, FAAP20, CCL21, SLC11A1, DRD3, JAML, KIF1B, CHPF, IFT122, ELANE, KLF4, CCIN, DMD, SPRY1, HSPB3, TRIB1, DLGAP4, CPLX1, TMEM100, DOCK10, CSF1R, H2AC20, CPA3, MYOCD, HLA-DMB, ADAMTS8, HTR3D, VCAN, DNAJB5, PER1, GNLY, ACOT7, TNFSF14, LIPG, P2RY8, CCND2, COLEC12, CYBRD1, CEP164, COL7A1, C1orf162, COL12A1, TP53INP2, RSPO2, ADORA2A, FYB1, PTH1R, NCF2, LEFTY2, IPO11, KLF11, ANTXR2, GRIN2A, EFCC1, BATF3, TMEM176A, UMOD, BEST1, NIBAN1, RUBCNL, BDKRB1, SNAP25, NFE2, MYADM, TBC1D16, CTNS, TAMALIN, AQP1, CTSG, GPR20, GNB4, FHL3, MAPK12, RRAD, NTM, MFAP4, SYT11, PDZD4, SDS, PTGFR, ENO3, NECTIN2, HES2, SLC25A16, TLL1, ZEB2, PRSS23, NEXN, ARHGAP9, AMPH, CYP21A2, DLC1, MGP, PIPOX, ARHGEF2, ADAMTS9, AXL, SPOCK2, LHFPL6, RASGRP2, RHOJ, TMEM119, PREX1, CAVIN3, NAGLU, GDPD5, HABP4, MRGPRF, ABCF1, CRIP1, ADAMTS5, CILP, CALY, CFAP410, ARFGAP1, CNRIP1, SLC15A3, DDAH2, ECM2, NUCB1, GALNT15, DMWD, CD163, SOBP, HRC, EDNRB, ATP6V0A1, LRFN5, GULP1, ACTN1, DPYSL2, SIGLEC7, FLRT1, EBF1, TCF25, SYPL2, CCM2, ITM2A, CLTB, HSPB6, PKDCC, PRDM6, PDIA4, EVI2B, CALU, EFHD1, RGS9, OLFML3, LCP1, B3GALT2, ACAN, ZNF467, GABARAP, FAM131A, HGF, FUT7, SUPT5H, BNC2, EDN1, PDGFC, SGIP1, TNPO2, STOML1, PI15, LST1, SPI1, GLG1, IGDCC4, SULF1, S100A13, OLFML2A, LGALS2, TNFRSF1B, CCDC102B, BIN2, STARD8, STMN3, ICAM3, TWIST1, LATS2, SLAMF8, PLA2G5, KCNIP3, ICAM1, CD1C, GIMAP8, MPO, CAMK1, RASAL3, CNN3, LYLDT1, CCN5, CPB1, MIDN, CRYAB, MOB2, PTGDS, CCN1, NKD1, SYNE3, PRDM8, BHMT2, KANK2, NRBP2, RFTN2, F10, PIGX, KLHL22, LMO3, MSC, POU6F1, EVI2A, STIP1, NAP1L3, CNTN1, GP1BB, TNC, KCNN3, ADCY4, CYP46A1, METRN, NDNF, PPM1J, SERPINE1, MYO9B, STON1, NRIP3, ADGRA2, MYO1C, CXorf65, RHOQ, SIRPA, HCK, PGLYRP1, AFAP1L2, SETD3, CHST15, H3-3B, ITIH5, PNMA8A, SP140, CCS, MOBP, TIMP1, ITPRIP, HPCAL1, KCNE4, CORO1A, ST3GAL6, MCAM, CST7, EGFLAM, ANGPTL1, ANPEP, PRPH, ADCY3, OSBPL5, ATP8B4, ACTR1A, PROS1, ATP2B4, PRPF19, SPARC, EMP3, GPC6, FGFR1, KLF6, INTS1, PKD1, FLNA, PHACTR1, TEK, PPP1R10, FZD4, BMP6, IL11, YWHAH, TBXAS1, MAP6, COL13A1, PRKCE, SERPINF2, CD200R1, HEYL, ZFP36, FAP, TENT4B, PLD4, NUPR1, GNAZ, MYOM1, ZBED2, PLK3, NCKAP1L, SERPINB6, TNFAIP3, VARS2, CASZ1, THBS2, RCVRN, PRNP, H2AC8, TPM1, DNM1, ITPKB, HIF3A, MAPK11, CPT1C, OSBPL10, POPDC2, FNBP1, C11orf96, SLIT2, DLG4, NAV3, NCF4, ICOS, OAF, LTB, NAALADL1, ZMYND15, NUDT3, RBPMS2, CDH11, GNG8, OR51E1, RENBP, FOXO3, FLNC, ZSWIM8, MACF1, PLXND1, CD248, ATP1A2, FAM167B, PIP4K2A, RHOC, MVD, FILIP1L, MMP9, ARHGAP31, MARVELD1, MKX, ATP8B2, UBE2D2, APOE, GUCY1B1, RCAN1, SPRN, P2RX2, ADAMTS1, MMP25, CSRP1, PRG2, PKNOX2, DAAM2, MS4A6E, MAP2K3, NOS3, CD209, RASSF1, NRBP1, TENT5A, RASGRP3, MSX1, SLN, FNDC1, SOX17, SERPINF1, ARHGAP15, SPRYD3, CLC, KANK3, LSS, ARHGAP10, CAVIN1, ENC1, ST8SIA1, SUN2, TMEM45A, DES, LPCAT1, DENND3, LY86, PLN, REM1, S1PR3, PPP4R2, PTP4A3, JMJD8, IKZF1, GAS1, ITSN1, PLOD1, RAB31, RAB23, KCNS2, PDGFRB, ANKRD1, FER, NLGN2, PLXDC1, LIMS2, LAT, SIL1, PODXL, ZDHHC14, IRAG1, SELP, NR4A2, TAAR9, FSTL1, PRICKLE2, SPEG, PRELP, SRM, SIGLEC9, SULT1B1, GLI2, CCDC80, CPED1, COL8A2, LOX, RARRES2, COL5A2, MYBPC2, PLEKHG2, ADGRF5, HBG1, IL32, FBLN2, NPTX2, NFASC, NRGN, MYO5A, HBEGF, SAMD14, MEF2C, GLI1, PPP1R18, NEK6, FAIM2, PPFIA2, DBN1, MS4A6A, SCN4B, PTP4A2, CPNE5, PAMR1, ZNF385D, SLC22A2, SFRP2, PCSK5, INAFM1, CERS4, CFLAR, MPRIP, STK40, FCHSD2, JPH2, GABRD, DCHS1, MFSD11, CXCL8, KLK1, SERTAD3, TAF13, EOMES, PTMS, DACT1, LAMC3, BOC, HAPLN3, TMEM200B, MYH11, PIM2, DACT3, MT1E, C1QA, IP6K1, TXLNB, MT1X, RIMBP2, MAP1B, TCF7L1, SRGN, PIEZO1, CD27, ABI3, ZFP42, C2CD4B, FADS3, ANGPTL4, ARL2, MAP4K1, CCL18, VPS26B, FAM163A, TIE1, FBLN1, MEOX2, EBF3, TGM2, MS4A14, PIP5K1C, FBXO32, ATG12, RCN3, GSTM3, COL15A1, OR2S2, MT2A, BLK, REEP2, MNT, CHSY3, MAOB, CACNA1C, DPYSL3, ARHGEF17, LILRB3, CAMKK2, ATF5, CORO6, ARHGAP45, MAST4, AHR, TRPV2, SRF, TMEM176B, LDLR, PAF1, PAGE4, NRIP2, MAPKAPK2, ACSS2, SORBS3, STOM, C3, OBP2A, DLL4, MS4A4A, FCN3, CLEC4F, MEF2D, PLEKHA4, NOCT, PDE1A, PARVB, FAM187B, IGFBP5, AOX1, SPON1, NCAM1, HSD3B7, IGSF6, KLHL41, MS4A7, PKD1L2, ADGRL2, TENT5C, LAMA2, BRD9, CFD, LMCD1, HCFC1R1, P3H1, C1orf54, LY96, SH3KBP1, DNM3, ITGA8, WSCD1, TNFRSF13B, CSF3, GIMAP4, FAM162B, OLFML1, PDLIM3, PTGDR, DEPP1, CEBPD, GPX3, NR4A3, PIP4K2B, SPON2, CD6, NFE2L1, PCSK9, PCOLCE2, TEAD2, PLCG1, ZRANB1, LTBP4, OLFML2B, DCN, WNT5B, FST, ADAMTS6, ZAP70, CDK14, EPHA3, SAMSN1, FYN, SH2D1A, SNF8, ARMC1, CD300LF, RRP8, SCARF2, RAPGEF3, ARHGAP24, SLC4A3, P3H2, ITGA7, CORO1C, STX2, DMPK, WNT9A, CNTNAP1, GPR162, COL23A1, SCRG1, NFKBIZ, EGR1, CFP, COL4A1, MYL9, SERPINE2, CACNB1, ITGB1BP2, GATA5, SLC2A14, CABIN1, TNPO3, TM6SF2, TENT5B, IL5RA, CD99L2, NFKB2, FSTL3, TEAD4, P2RY10, APOD, TNNC2, HIGD1B, AGTR1, ZBTB46, ODAD2, VIPR2, NRM, NGF, MMP2, IFITM3, CHLSN, KCNK6, SIX5, NLRC4, ASPN, TACC1, ASGR1, DOCK2, BGN, LMOD1, ARHGAP30, PLEK, GASK1B, TM4SF1, KLHL42, CSPG4, TBC1D10C, RDH11, SOX8, TNFSF9, TNFSF12, PMEPA1, RFLNB, CHST3, GNGT2, CD53, FBXO17, NMT1, NREP, NPAS4, PELI3, PPP3R2, ADAMTSL2, CCR7, PRICKLE1, PDPN, ACVRL1, ISLR2, SH2D3C, MYOZ3, ILRUN, ARRB1, ADM, GADD45B, SIGLEC1, ZYX, PGM5, ADAM33, HUS1B, BCLAF3, SRL, P3H3, PRND, JSRP1, CCL16, WNT2B, LGALS1, VPS9D1, COL6A3, PCDHA12, TGFBI, RERGL, SUSD2, C1QB, RIPOR1, FGF7, C11orf24, VMO1, ADRB3, TSPAN4, SLC16A2, SOCS3, GALNT17, SH2B3, EPN2, FOXP1, LRRK2, SLC1A4, SCHIP1, NR3C1, COA8, APBB1IP, ST6GALNAC5, CDH6, TNS1, ARHGEF25, EFEMP2, HSPB2, HSD11B1, MAPRE2, PCSK1, GIMAP5, SNAI1, SMTN, GALNT18, TCF21, CRY2, SOCS1, NAPSA, PPM1F, THRA, TPRG1L, VPS37C, HARS1, CD14, EDNRA, PLBD2, DOCK4, BIN1, ANGPTL2, MPP1, KCNB1, AHNAK, RGS2, TIPE1, ARL4C, FOS, GFOD1, SSU72, HBA1, PDE1C, BICC1, SELENOM, GREM1, WIPF1, BHLHE40, AQP9, RAPGEF1, EVA1B, TAFA3, CD84, ELMO1, COL1A1, COL21A1, PTGER2, PRRG3, LRRC32, AFF3, AKT1S1, TYROBP, CERCAM, EGR3, SLC25A11, HAND1, COX4I2, GYPC, PLPP4, CAGE1, NRP2, ZBTB32, DAPK3, ADAM12, CDH5, RBP1, SH3RF3, KCNMB1, MFN2, MAP3K20, PMP2, P2RX7, AFAP1L1, THBS1, MCTP1, ZBTB16, IL2RA, SLC27A3, EMP1, SLC9A5, KCNA3, OSBPL6, C1S, NFYB, RYR2, CSDE1, SORCS1, TMCC3, MN1, PEA15, ILK, CSRNP1, DAB2, F13A1, OXER1, SLC28A3, DCBLD1, KATNAL1, CD37, MFAP5, GZMH, CLDND2, CCL11, EMCN, LHB, MUC12, HYAL1, NFIX, ADAM15, LCE2A, GNG11, LMNA, AHSP, PDE4B, SFXN3, COL5A1, DIO2, GIMAP7, TNPO1, CHD5, ADAP2, CAVIN2, C7, SORCS2, PLAGL1, REEP1, CLDN5, CCDC12, MSRB3, BOP1, MINAR2, RBMS2, ITGA11, RGS22, OBSL1, GAB3, MXRA7, ANKRD54, CERS5, LAPTM5, CYP19A1, ROBO4, SVIL, ADAMTSL4, HTRA1, SFRP1, DKK3, DUSP1, ETS2, GZMK, LRRFIP2, VIP, SHISA5, ZNF486, TPTE, NMT2, IL24, TMEM59L, TMEM200A, RGS10, COL10A1, ZBTB20, FERMT3, DPT, GNG2, NCALD, PPP1R16B, ECM1, NPR3, GAS6, SORBS1, PDLIM7, CELF2, CCL13, RARA, KCNH2, SLFN11, IL1R2, RUNX3, N4BP2L1, LAG3, PTGER4, CCDC102A, AGO2, MAMDC2, CCL23, SULF2, MT1A, COLGALT1, LCP2, GPR4, RNASE6, ACTA2, IQSEC1, CNTF, TAFA5, CHRM3, CAP2, POU2F1, ITGB2, NKG7, ZCCHC24, CH25H, SNAPC2, BFSP2, PPP1R15A, CCL3, UBE2G2, ANTXR1, LAMB2, COL11A1, KIRREL1, SPN, GAS7, RIPOR2, SMCO4, SIGLEC10, GUCY1A2, TDRD10, DIXDC1, ADARB1, BTK, KRT9, ASAP1, ATOX1, SCARA3, NEGR1, KRT79, SPG7, HK3, SLC24A3, CUEDC1, LIX1L, COL6A2, AKAP6, JAZF1, TCF4, RASD1, TPP1, HAVCR2, PVR, GLIPR1, TSHZ3, DTNA, NTRK3, SGCD, ACTG2, BIRC3, ARHGEF15, MFGE8, GTPBP6, STXBP6, LSM11, RIN3, NRXN1, PARVG, LHFPL2, TCEAL2, CASQ2, RHBDF1, PCNX1, TBXA2R, SMOC2, G0S2, UAP1L1, CLVS2, GTF3C1, BACE1, FOSB, ECRG4, ALDH2, CREB3, RAMP1, CD63, RNF122, LYL1, TIPE3, HSPA12B, BCL6B, NRROS, ENAH, CALD1, FHOD1, CYP26B1, KLHL5, COL16A1, CCL5, CYTL1, FPR3, HPD, GPAT3, AP2S1, FAM107A, CRLF1, GPM6A, RTN1, DSEL, COL8A1, CHRDL2, GGT5, SYNM, KIFC3, ACTC1, RGS18, HTRA3, MAT2A, IGFBP7, INPP5A, CCL8, CLIC4, CLEC11A, CYTH4, NOSTRIN, RECK, ISLR, TNFRSF10C, HS3ST3A1, SFMBT2, SLC2A2, CORO2B, CYTIP, RIMS3, EVA1C, EPHB1, IL17RD, NLRP3, GSN, NXN, MRGBP, IL10RA, NFIA, CCL19, SMIM29, B4GALNT1, FLI1, PI16, DRAP1, TTC7A, PGGHG, TSSC4, MAP3K11, PDE8B, ADAMTSL3, ABI3BP, FCER1G, GRK5, H3C4, PLA2G4C, PDK4, FAM124B, FPR1, SEMA3G, RASIP1, IFITM2, RRBP1, C1QL1, GNA11, CD9, CD300A, JDP2, C11orf68, THY1, TBX18, FBH1, ARHGAP4, CYBB, TGFB1I1, MYH9, CLEC1A, C1QTNF1, LAT2, LGI4, CAPZB, C5, SEMA5B, SLC25A18, ANKRD29, KCNMA1, IGFL2, SLC25A51, B3GAT3, LAYN, MNDA, MAP4, PLA2G2A, ZNF600, RAB3IL1, CHRD, VAT1L, COL5A3, VAMP5, GIMAP1, ANXA1, PALM, PCSK2, ERG, AEN, NAALAD2, CTHRC1, IRF8, HCST, ZBTB17, CHST7, C1QTNF5, COMMD5, HAPLN4, MMD, ADAMTS4, KIF17, UBTD1, GMPPA, WARS1, EGR2, PPP1R14A, PPP1R12C, SETBP1, B4GAT1, SDF2L1, GPR15, TMEFF2, PECAM1, RGCC, ARHGAP20, ABLIM2, ITGAM, LRRC75B, CTLA4, DPY19L2, TFEC, LUM, PLPP7, GCC1, FMO2, GZMB, VMP1, CDC25B, SUGCT, WAS, BHLHE22, NOD2, TTC16, GPBAR1, C3AR1, ALOX5AP, CTSK, SYNDIG1, PHLDA1, DDIT4L, SHISAL2A, PLAC9, SLC8A3, RNF112, ITGA1, PIK3AP1, OGN, ANKRD30BL, FOXS1, CLCNKA, F3, CD34, RUSC2, MT1G, CD247, EHD1, CD99, KLF2, TRAF3IP3, CLCF1, ARHGAP17, PRDX1, HBB, CLIP3, JAM2, RBPJ, ZC3H12A, TRPC6, HDC, HECW2, RASSF4, CHI3L2, GFRA3, CCN2, LZTS1, WFDC1, SLA, LCAT, ANKRD35, KLF9, ZG16, CD33, VASH1, COL14A1, NUMBL, PDE2A, NTNG1, ANGPTL7, PID1, ARL5A, KCNJ8, ADGRE5, MOXD1, HHIP, POU2F2, GEM, S100A8, HEG1, SBSPON, SASH3, RRAS, KIF1C, NOXO1, CTIF, BTNL8, ZNF786, IL6, MMP11, TSPAN2, MAPK3, CYGB, IGFBP6, STK3, DYSF, SIPA1, AOC3, PODN, IER2, HLX, NR2F1, DOK6, FN1, NRP1, C1QTNF6, MOB3A, OR3A3, SH3PXD2B, PACS1, JAM3, PAPSS2, PRAM1, VCL, RFTN1, TMEM120A, PMP22, SPARCL1, NNMT, TNFAIP6, HSPB7, GFPT2, CHN1, SEMA3B, GFI1, PCDHGC5, CDA, RASA3, CAMP, IQGAP2, FBN1, ENG, NR4A1, VASN, PTPRN, SERPINA3, C1QC, PYGM, STK10, GPR68, CACNB2, SLC26A6, BRAP, NES, TOX, RGS5, MGLL, VWF, TLR10, SRPX, MICAL1, RCSD1, RGL1, PRXL2C, ZNF536, CORO7, TLR8, A1BG, NID2, IRF4, MEOX1, MT1H, STAP1, ITPKA, SLC25A37, ST3GAL2, IER3, GLIPR2, SEC24C, PLEKHO1, ITK, TRIL, RAD21, SGK1, PDLIM4, PLCD4, NOVA2, NXPH3, CYLD, STAB1, MYOT, DDR2, CD7, RASL12, HSD17B6, SLAMF9, AKAP12, PARM1, AMOTL1, FAM110B, APOLD1, FXYD1, PRUNE2, ACAP1, SGCE, TPM2, GPR132, GPR65, PDGFB, TMEM229A, AOAH, CRISPLD2, AFAP1, IL3RA, SYNPO2, CREB5, OSM, VAT1, TPPP3, KRTAP1-5, KHDRBS3, ABL2, PHLDB1, MCEMP1, NNAT, FERMT2, MT1M, SHC1, LMF2, GPRIN3, MUSTN1, CTAG1B, HLF, KCNAB1, ASB5, BCL9L, SIK1, AP1S2, CD300LB, COLEC11, POSTN, RANBP3L, CXCL1, RAB13, DOK2, DOCK11, NFKBIA, COMP, RAB24, CXCR5, COL1A2, ALPK2, SFRP4, ADRA1B, KCNA5, NTRK2, FGL2, SERTAD1, FBXL22, IFITM1, GHRL, HSPA1A, CPEB1, LTB4R, SOX18, CALM1, ABL1, FXYD6, VENTX, COL3A1, C5AR1, USHBP1, PALD1, MSN, INMT, GPM6B, TRAF1, SIGLEC12, IL17B, OSCAR, PYGB, PMM1, CD93, MAP1A, ATG7, INSL3, DENND2A, NACAD, C1R, OTUD5, SLC38A11, SND1, CXCR4, DUSP8, CLIC2, VNN2, HEPH, TSC22D3, KBTBD8, LCN6, CD86, PCP4, CLDN11, CXCL2, STING1, PCDH12, CCM2L, FMOD, HCLS1, HSPB8, CITED4, ROBO2, HSPA6, FAM50A, CLEC3B
Column: mmc6.xlsx-DEGs-Unnamed_1

Genes (674): ARHGAP4, SMOC2, MAPRE2, C11orf68, TNFAIP3, SERPING1, ITGA11, BACE1, SH3PXD2B, IRAG1, SRGN, TEAD4, PEA15, FPR3, PDLIM3, ANTXR2, PDK4, RCN3, EHD2, CALD1, IL10RA, MRGPRF, CCM2, DKK3, TPPP3, SIDT2, JAZF1, COL1A2, MS4A7, TENT5C, TRPV2, ARL4C, NXN, SGCE, PER1, WARS1, WWC3, APLNR, PCOLCE, ROBO4, JDP2, GLIPR2, RASA3, MSC, HSD17B6, ENAH, NEXN, CEBPD, CCL2, MARVELD1, DLC1, MFNG, CPA3, FOXS1, GMPPA, FILIP1L, COLGALT1, HCLS1, C5AR1, FERMT2, MXRA7, IGFBP6, NR4A1, SDS, SPON2, LY86, FBXO31, LUM, SH2D3C, CLIP2, ICAM1, MMD, ASAP1, BIN1, COL6A3, CSF1R, LDB2, RNASE6, SERPINF1, ANPEP, MYO1F, TYROBP, TGM2, FSTL1, FADS3, NUAK1, CHPF, MT2A, CXXC5, CRY2, KLF9, KLHL5, EMP1, HCK, POSTN, NRP1, COL4A1, CCL11, DACT1, MGP, GPR4, CCND2, TNS2, CNN3, CXCL12, HSPB8, NLGN2, AOC3, UAP1L1, CLEC11A, CTIF, NNMT, HEPH, GIMAP7, PRELP, PLAC9, TTC7A, STK40, NES, RGS10, DEPP1, ARHGAP31, P3H3, SPHK1, DPYSL2, HCST, GPX8, CCDC102A, RAMP1, TMEM88, SUSD2, FMOD, C1R, RGL1, C1QA, KCNK6, TCF7L1, CD37, BCAR1, A2M, MFGE8, COL10A1, RENBP, RIPOR1, ITPRIP, PTGIS, PACS1, STC1, RGCC, CSRP1, RIN3, COL8A1, SASH3, PPP1R14A, RBPMS2, TGFB1I1, LAMA4, ECM1, PALD1, EFEMP1, EVA1B, TNS1, CXCR4, CLIP3, RASSF4, RASAL3, RAB31, SPRY1, MMP9, CAV2, GGT5, PLEKHO2, TMEM176A, THBS1, AKAP13, FCER1G, OSBPL10, CCDC3, EHD1, FHL1, THY1, FNBP1, CD53, SERPINA1, ARL2, PAMR1, HSPA12B, CLEC3B, COL3A1, ISLR, CTHRC1, PREX1, MYL9, ACTA2, GRK5, SORBS1, UBTD1, IGFBP5, OSMR, COL5A3, TM4SF1, METRN, EFEMP2, GYPC, RUSC2, SERPINE1, BGN, COL18A1, ENC1, LTBP4, P3H1, SIRPA, FPR1, LTB, MT1E, ITPKB, RGS2, TIE1, RARRES2, ASPN, C11orf96, VSIG4, LHFPL6, SLC1A4, MAP7D1, TACC1, PDPN, ST3GAL2, IFITM2, COL4A2, PPFIBP1, ARHGEF25, RHOC, IFITM3, SLCO2A1, ADAMTS2, AEBP1, TMEM119, NRGN, MAP1B, NUPR1, NFIA, C1QTNF6, CAVIN1, SRF, FKBP10, STK10, COL6A1, PIM2, CCL13, C1S, CSRNP1, RAMP3, CD300A, EDNRA, RASSF1, STOM, DUSP5, ATP8B2, CDH5, SULF1, SRPX, PCDH12, DAPK3, PAPSS2, RHOJ, RAB23, TPM1, SH2B3, COL5A1, CSPG4, MMP2, PLK2, AFAP1L1, FN1, FBLN1, FYN, KCNJ8, OAF, CORO1A, RGS1, FRZB, PHLDB1, PPP1R18, B4GAT1, IER3, VKORC1, HCFC1R1, MT1X, NOS3, CFD, MGLL, CPXM1, CYBRD1, GPX3, CITED4, GLIPR1, FGFR1, PALLD, TIMP1, MS4A4A, CCDC80, SOD3, PRSS23, CERK, FST, DOK2, GALK1, ANGPTL2, PDLIM7, FLNC, NFATC4, ENG, GLT8D2, EDN1, DAB2, TSC22D3, ZYX, CNTNAP1, SPARC, TGFB3, RRAGC, HEYL, CD14, FCHSD2, ATP2B4, PPP1R12B, FHL3, SFRP2, TAMALIN, GAS1, CLDN5, RFTN1, LATS2, GREM1, CD99L2, ACTN1, RNF122, TWIST1, SPON1, GIMAP8, PODN, ITM2A, HSPB6, ACVRL1, MPP1, WAS, MYADM, SLAMF8, TSPAN2, APOE, MAPK11, HSD3B7, HABP4, SCARF2, THBS2, RNASE1, C1orf54, PDGFRB, C1QC, PECAM1, LMOD1, STMN3, CNN1, LY96, PODXL, CLIC2, GLG1, EVI2B, STING1, NREP, VAMP5, SFXN3, ACKR1, MMP11, WIPF1, HEG1, ITGA7, COMP, SYT11, SDF2L1, ARHGEF17, RAB3IL1, GPR183, LIX1L, SPSB1, TPP1, SMCO4, C3, F13A1, CDH11, KIRREL1, GALNT18, AMOTL1, PRNP, FLNA, AFAP1, CD248, LST1, AHNAK, DDR2, C3AR1, EGR2, VMO1, CST7, COL14A1, DCHS1, OLFML3, PMEPA1, INAFM1, SORBS3, RARA, ARHGAP30, FAP, CD79A, RRAS, SCARA3, NAGLU, CAVIN2, VCL, OSCAR, LAPTM5, GADD45B, PIEZO1, MSRB3, CALU, FGL2, IFITM1, SULF2, VCAN, CRISPLD2, NR2F1, PPP3CC, THRA, CD34, SLC15A3, CRYAB, MYH11, ADAMTS4, PTMS, FAM167B, GEM, PLA2G2A, ENTPD1, SOX18, MCAM, CPXM2, CAV1, STAB1, S100A10, LAMC3, PLK3, SLC16A2, CH25H, PLVAP, TUBB6, EMILIN1, DENND2B, NIBAN1, KIFC3, CYRIA, PTGS1, C1QB, SPARCL1, RCAN1, CLTB, ADAP2, MVD, SLC2A3, PRRX1, SIPA1, ACTG2, JAM3, VASN, CYBB, SIL1, DMPK, ITGA5, NCF4, GAS7, OLFML2B, G0S2, FOLR2, FOXF1, CLIC4, DDAH2, CD93, SELENOM, SFRP4, COL15A1, ZCCHC24, RFLNB, COL12A1, SLCO2B1, FBN1, CCL21, TNC, PDGFB, TLN1, TNFAIP6, PRICKLE2, TMEM158, RASL12, TGFBI, GSN, TPSB2, LAT2, EGFL7, MEF2D, DPYSL3, PIP4K2A, ITGA1, COL5A2, CCL5, GIMAP4, MS4A6A, RGS5, FHOD1, COX7A1, LMCD1, FSTL3, C11orf24, CD7, PLXND1, FERMT3, LCP1, SEMA3G, MYL6, COL8A2, PDGFC, PRRX2, TPM2, PLEKHO1, IL6, SPI1, SYDE1, NUMBL, PVR, EGR1, GASK1B, ABI3, EVI2A, ANTXR1, ITGB2, KCTD12, ILK, RAPGEF1, CERCAM, FBLN5, BMP4, ADAM12, TNFRSF1B, ADAMTS1, MACF1, RRBP1, GAS6, MOB2, SNAI1, MICAL1, HLA-DMB, SYNM, SOCS1, C1orf162, CCL19, OSBPL5, BHLHE40, DUSP3, CHN1, LIMS2, AP1S2, DBN1, SPOCK2, AQP1, SOCS3, CD27, NFIX, MYH9, NCF2, CCL18, LOX, PPM1F, AXL, JUN, NEK6, GJA4, MAP4, TIMP2, GPR68, CDC25B, COL16A1, PHLDA1, AFAP1L2, PLEKHA4, S1PR1, UROS, KLF2, SH3KBP1, CAVIN3, IL7R, TSPAN4, EMCN, ALDH2, KANK2, IGFBP7, CUEDC1, VWF, TMEM176B, PLOD1, CD86, TNFSF12, APOLD1, MOXD1, CD200, LRRC32, CYGB, C1QTNF1, CCN1, DPT, ALOX5AP, NRP2, NID2, GUCY1B1, DCN, LYL1, ABL1, CD99, OLFML2A, PTP4A3, HTRA1, LAMC1, PIK3CD, MEDAG, ANXA1, DES, SLC43A3, ATOX1, MSN, LAMB2, ACTB, FBXO32, PROS1, CORO1C, LGALS1, CCN2, APOD, MFAP4, CTSK, DYSF, SMTN, HAPLN3, VASH1, CPVL, CD163, HTRA3, BCL6B, NFIC, PRXL2C, COL6A2, EMP3, COL1A1, VIM, SVIL, LAMA2, FBLN2, IL3RA, DUSP1, GNG11, ADARB1, PTGDS, F3, FAM43A, COPZ2, IL32, PMP22
Column: mmc6.xlsx-DEGs-Unnamed_2

Paper: PMC6796540 (part 1 of 2)
